Paper: PMC7195658
Gene lists read by software from the paper's tables and supplementary files (Rummagene). Names were converted to human gene symbols, whatever the organism studied; row order is not kept.

Column: ECAM2020-6473745.nxml--ID
Caption: represented the core and potential targets for Huangqi in treating HF (Figure 3 and **Table 4**)  Information from UniProt of targets' intersection of HF and HuangqiPTGS2SIRT1IL1βPTGS1F3ADRB2VEGFATGFβ1GSK3BCCL2MMP1STAT1IL6SCN5A
Genes (10): ACHE, AR, CHRM1, DPP4, ESR1, NCOA2, PRSS1, PTGS1, PTGS2, RXRA

Column: ECAM2020-6473745.nxml--Target
Genes (16): ACACA, ADRA2C, COL1A1, GJA1, HMOX1, HSPB1, IFNG, IGF2, IL10, MMP3, NOS2, PIK3CG, PLAT, PON1, SOD1, XDH

Column: ECAM2020-6473745.nxml--Target_1
Genes (16): ADRB1, AKT1, CAV1, CRP, F7, HIF1A, KCNH2, NFE2L2, NOS3, PPARG, RAF1, SERPINE1, SPP1, THBD, TNF, TP53

Column: ECAM2020-6473745.nxml--Target_2
Genes (13): ADRB2, CCL2, F3, GSK3B, IL1A, IL6, MMP1, PTGS1, PTGS2, SCN5A, SIRT1, STAT1, VEGFA
